Paper: PMC6779901
Source: Rummagene, which extracts columns of genes from supplementary tables. Genes are given as human symbols even where the study used another organism, and not in the table's order.

Column: 41598_2019_50805_MOESM2_ESM.xlsx-SuppTable_2-Supplementary_Table_2_Whole_exome_sequencing_identified_variants_in_lipoma-NUH_L-3_patient
Caption: University Hospital. Detailed clinical features associated with these benign tumors presented in Supplementary Table **1**  Supplementary Tables
Genes (26): ACVR1C ADGRB1 AGAP2 APC CATSPERT CREB5 DACH1 DNAI3 EPHA5 HJV HTR1B KIF14 MASTL NOS1 NPSR1 ODAD2 OPN3 OR10A3 PRX RBMXL3 SYNE1 TCHH THSD7B VPS13C WWP1 ZNF280D

Column: 41598_2019_50805_MOESM2_ESM.xlsx-SuppTable_3-Supplementary_Table_3_Whole_exome_sequencing_identified_variants_in_lipoma-NUH_L-9_patient
Caption: University Hospital. Detailed clinical features associated with these benign tumors presented in Supplementary Table **1**  Supplementary Tables
Genes (51): ABCC12 ALPK2 ANO1 BBOX1 C4BPB C6orf118 CDHR2 CENPE CHRNB2 CITED2 CUL9 CYP2W1 CYP4A22 DHTKD1 FAM241B FLG GABRB2 GPNMB GRM8 HCAR2 HIPK3 IGSF11 IL2RB KIF3B LIMCH1 LYLDT1 MCM3 MDFI MMP16 MYRFL NACC2 NCCRP1 NPNT OR6C74 PEG3 PIWIL3 PREX1 SCML4 SCN7A SPTA1 STAG1 SUMF2 TACSTD2 TRPM3 TTN UBR4 UTY ZBTB1 ZBTB8B ZNF467 ZNF827

Column: 41598_2019_50805_MOESM2_ESM.xlsx-SuppTable_4-Supplementary_Table_4_Whole_exome_sequencing_identified_variants_in_lipoma-NUH_L-10_patient
Caption: University Hospital. Detailed clinical features associated with these benign tumors presented in Supplementary Table **1**  Supplementary Tables
Genes (33): ADAM29 ADGRB3 ARHGEF3 CD109 CDH9 CNTN6 COL6A5 CPAMD8 DELE1 DNAJC17 DPP9 EFNB3 ERBB2 EYA1 FAM120B FAM186A GRIA1 GRSF1 HEBP2 MRPL22 MUCL3 MYO3B PADI4 PDE1A PLEKHA5 PRKD2 PROKR1 SEMA4A SNRNP70 SRCIN1 UGT2B4 UNC93A ZNF222

Column: 41598_2019_50805_MOESM2_ESM.xlsx-SuppTable_5-Supplementary_Table_5_Whole_exome_sequencing_identified_variants_in_lipoma-NUH_L-11_patient
Caption: University Hospital. Detailed clinical features associated with these benign tumors presented in Supplementary Table **1**  Supplementary Tables
Genes (17): ABCA2 ACSM4 ATMIN BRD4 FBXO24 KAT8 MEX3D MSH4 MYO9A NIPSNAP3A PELI1 PRKAR1A RFC1 TCERG1 TMEM132B ZNF74 ZNF804B

Column: 41598_2019_50805_MOESM2_ESM.xlsx-SuppTable_6-Supplementary_Table_6_Whole_exome_sequencing_identified_variants_in_lipoma-NUH_L-13_patient
Caption: University Hospital. Detailed clinical features associated with these benign tumors presented in Supplementary Table **1**  Supplementary Tables
Genes (25): AASS ABHD16B AFG3L2 ANKRD17 ARPP21 ATP6AP2 BCLAF1 CFAP221 COPZ2 CYP4F12 EDEM3 EPB41L1 FLNC JAKMIP1 KCTD16 KDM2B LMBR1 MYH6 NOTCH2 P2RX5 PTPRT RCOR1 SYMPK ZNF236 ZNF836

Column: 41598_2019_50805_MOESM2_ESM.xlsx-SuppTable_7-Supplementary_Table_7_Whole_exome_sequencing_identified_variants_in_lipoma-NUH_L-15_patient
Caption: University Hospital. Detailed clinical features associated with these benign tumors presented in Supplementary Table **1**  Supplementary Tables
Genes (31): AFG2A ARFGEF3 AVPR1B BLTP1 DGKQ DOCK5 DYNC1LI1 EPRS1 IPPK KIAA1549L LGI1 MME MTPAP MUC17 MUC6 PBOV1 PCLO RBM22 RCAN2 RHPN2 SLC25A23 SLC3A1 STAG2 TMEM156 UTP11 XIRP2 ZBTB18 ZFHX3 ZNF184 ZNF317 ZNF35

Column: 41598_2019_50805_MOESM2_ESM.xlsx-SuppTable_8-Supplementary_Table_8_Whole_exome_sequencing_identified_variants_in_lipoma-NUH_L-16_patient
Caption: University Hospital. Detailed clinical features associated with these benign tumors presented in Supplementary Table **1**  Supplementary Tables
Genes (37): APOE ARMC12 BSN CDC27 CILP CSPG5 CUX2 DAZAP1 DIRAS2 DSCC1 DUSP16 EPB41L3 EPG5 FBXL19 FST GK IFNK KIF5C KRT15 LMTK3 MCM6 MYO7A PIP5KL1 PRTG RAD51B RIF1 RYR2 SEMA6B SORCS3 SPAG9 SPTB TFEB TM9SF3 TMEM62 TTK UNKL ZNF225

Column: 41598_2019_50805_MOESM2_ESM.xlsx-SuppTable_10-Supplementary_Table_10_Whole_exome_sequencing_identified_variants_in_lipoma-NUH_L-18_patient
Caption: University Hospital. Detailed clinical features associated with these benign tumors presented in Supplementary Table **1**  Supplementary Tables
Genes (31): ABCB9 ABCC1 ATP8B3 CCDC88B CYLC1 DNAH11 EFHC2 GSTZ1 KIR2DL1 LIN7A MAPK7 NCKAP5 PCBP2 PLOD2 PRUNE2 PTPRH RAPGEF5 RFPL4AL1 RIMOC1 RP1L1 SCNN1B SEC14L6 TCEAL5 THAP9 TMPRSS11B TRIM10 TTC6 VPS13A ZFP28 ZMPSTE24 ZNF106

Column: 41598_2019_50805_MOESM2_ESM.xlsx-SuppTable_11-Supplementary_Table_11_Whole_exome_sequencing_identified_variants_in_lipoma-NUH_L-19_patient
Caption: University Hospital. Detailed clinical features associated with these benign tumors presented in Supplementary Table **1**  Supplementary Tables
Genes (48): ABCC8 ABHD16A AMOTL1 ARAP2 ASH2L BAD BRIP1 CACNA2D2 CDC27 CHRNA9 CHST1 CILP2 CSPG4 CYP4F2 DCDC2C ELSPBP1 EOLA1 ERMN EYS FAM135B FCRL2 FRG2 GNA15 HBP1 HYDIN IDO2 IVL KIAA0825 KIF26B LAMA4 MRM3 NFXL1 NUCB1 PCDH20 PKHD1L1 POM121L2 PWP2 RAPGEFL1 SGO2 SNW1 TMPO TNFRSF10A TSPEAR URB2 ZBTB38 ZFHX4 ZNF200 ZNF578

Column: 41598_2019_50805_MOESM2_ESM.xlsx-SuppTable_13-Unnamed_2
Caption: University Hospital. Detailed clinical features associated with these benign tumors presented in Supplementary Table **1**  Supplementary Tables
Genes (42): ABCC1 ABCC12 ACVR1C AFG2A AOC2 APC ARFGEF3 ATMIN AVPR1B C4BPB CENPE CYP4F2 DELE1 EFNB3 ERBB2 FLG FOSL1 GRM8 GRSF1 HJV HTR1B HYDIN KIF5C KLK1 MAPK7 MSH4 MUC17 MYO9A NFATC3 ODAD2 PDE1A PIWIL3 PLPPR4 PTPRT RIF1 RYR2 SCN7A SLC25A23 SYNE1 TTC6 ZNF106 ZNF317

Column: 41598_2019_50805_MOESM2_ESM.xlsx-SuppTable_15-Unnamed_1
Caption: University Hospital. Detailed clinical features associated with these benign tumors presented in Supplementary Table **1**  Supplementary Tables
Genes (50): ACOXL ANAPC1 APOBEC3B ARL17A BCL2L11 BUB1 C4A C4B_2 CES1 CFHR1 CFHR3 CYP2D6 DEFB103A DEFB104B DEFB105A DEFB106A DEFB107A DEFB107B DEFB4A DEFB4B DUSP22 FBLN7 FCGR2C FCGR3B MERTK MICA NSF NTAN1 OR4K1 OR4K2 OR4K5 OR4M1 OR4M2 OR4N2 OR4Q3 PDPR PDXDC1 RHD RMND5A RRN3 SKA3 SPAG11A SPAG11B SULT1A1 TBC1D3 TCAF1 TMEM87B ZC3H6 ZC3H8 ZDHHC11
